Paper: PMC9844609
Gene lists read by software from the paper's tables and supplementary files (Rummagene). Names were converted to human gene symbols, whatever the organism studied; row order is not kept.

Column: CAM4-12-513.nxml--Gene
Caption: used for quantification. The primer sequences used in this study were summarized in Table **1**  Primer sequences were used in this studyeEF1A1CCNE1CCND1CDK2CDK4GAPDH
Genes (5): CDK4, CCND1, CDK2, GAPDH, CCNE1
